Paper: PMC10571396
Source: Rummagene, which extracts columns of genes from supplementary tables. Genes are given as human symbols even where the study used another organism, and not in the table's order.

Column: 12987_2023_472_MOESM1_ESM.docx-0-Protein
Caption: with iNPH and healthy controls. Levels of chemokine ligand 4 (CCL4), monocyte chemoattractant protein **1**  Additional file 1: Table S1. Association between all analyzed proteins (expressed in NPX) and groups (iNPH versus C). All 56 analyzed proteins are compared with iNPH and healthy individuals, adjusted for age, sex, and plate. Figure S1. The four proteins that differ significantly between iNPH and controls. Table S2. Association between the selected proteins and neurodegenerative groups. Figure S2. Spearman correlations between the four selected proteins. Figure S3. Spearman correlations between the four selected proteins
Genes (45): ADA, CCL11, CCL13, CCL2, CCL23, CCL25, CCL28, CCL3, CCL4, CD244, CD274, CD40, CD5, CD6, CD8A, CDCP1, CSF1, CST5, CXCL1, CXCL10, CXCL11, CXCL5, CXCL6, CXCL8, CXCL9, DNER, FGF19, HGF, IL10RB, IL12B, IL18, IL7, KITLG, LIFR, LTA, MMP10, NGF, SIRT2, TGFA, TNFRSF11B, TNFRSF9, TNFSF10, TNFSF12, TNFSF14, VEGFA
